Paper: PMC11410910
Source: Rummagene, which extracts columns of genes from supplementary tables. Genes are given as human symbols even where the study used another organism, and not in the table's order.

Column: 10654_2024_1138_MOESM1_ESM.docx-0-Gene
Genes (108): INPP4B PACS1 HLF SLC17A1 HMGB1 TMEM171 DACH1 BTN3A2 HOXD8 MC4R CPS1 CLNK ATXN2 RAI14 ARL6IP5 NRG4 DPYSL5 KLC1 JAG1 FGF5 AAK1 SLC47A1 TCF7L2 THBS1 GOLPH3L NRG1 CMIP CLDN14 GON4L ZNF148 PNPLA3 TRIM46 RERG IGF2 DHX38 R3HDM2 OR12D2 CPT1C NBPF20 NIPAL1 CHRNA5 IGF1R VEGFA BABAM2 KDM4B ATP6V1B1 CUBN NCOA7 ERBB4 UNCX TAT DEFB131A FBRSL1 NECTIN2 HAO2 FAM13A TP53INP2 SLC16A9 SCAPER DNAJC13 TMEM18 PRKAG2 A1CF PDE4C BCAS3 USP2 B4GALT1 NEO1 NSD1 NAA25 MECOM LRP2 ABCG2 UMOD SFMBT1 ZNF184 FTO EEIG1 KLF15 RELA SPARCL1 BICC1 INSR STC1 MYO9A KDF1 SHLD2 SLC22A7 HNF4G SKI HNF4A WDR82 USP38 ESRP1 SLC2A9 MBD5 UNC5CL TECPR1 SLC22A11 HNF1A SLC7A9 DCDC1 CASP9 CYP1A1 RREB1 MLXIPL DDX1 GCKR

Column: 10654_2024_1138_MOESM1_ESM.docx-7-Target_gene
Genes (8): XDH ABCC1 SLC22A6 SLC22A8 SLC22A12 SLC22A11 ABCC2 PNP

Column: 10654_2024_1138_MOESM1_ESM.docx-10-Gene
Genes (8): CACNA1D SLC39A12 CACNB3 CACNB2 ACE CACNA1C NHLRC2 ADRB1
